Gene lists read by software from the paper's tables and supplementary files (Rummagene). Names were converted to human gene symbols, whatever the organism studied; row order is not kept.

Genes (19): MC4R LSAMP MACF1 PRKD1 BRINP1 TMEM18 SYNDIG1 AKAP6 RORA FTO MAP2K3 GRP PCDH10 RMND1 ECPAS FOXP1 FLNB SLX4 NLRC3
Column: 41366_2023_1278_MOESM2_ESM.xlsx-Supp_Table_1-Unnamed_3
Caption: Association analysis of approximately **1**  Signals associated with BMI identified by meta-analysis of American Indian and GIANT datasets at P < 10–5

Genes (10): TMEM18 RORA NLRC3 FTO LSAMP PRKD1 AKAP6 GRP MC4R MAP2K3
Column: 41366_2023_Article_1278.nxml--Unnamed_1
Caption: Association analysis of approximately **1**  Top independent signals associated with BMI identified by the American Indian + GIANT meta-analysisLociFTOTMEM18PRKD1AKAP6GRPMAP2K3MIR137HGNLRC3NFIA-AS2LSAMPRORAMC4R

Paper: PMC10212757
